Paper: PMC7377874
Source: Rummagene, which extracts columns of genes from supplementary tables. Genes are given as human symbols even where the study used another organism, and not in the table's order.

Column: aging-12-103407-s001..docx-0-Chae2018_1
Caption: or current drug inhibitors approved by the United Stated Food and Drug Administration [1] (**Supplementary Table 2**)
Genes (16): CDH1 CDH2 DSP FN1 FOXC2 GSC ITGB6 MMP2 MMP3 MMP9 SNAI1 SNAI2 SOX10 TJP1 TWIST1 VIM

Column: aging-12-103407-s001..docx-0-Gibbons2017_1
Caption: or current drug inhibitors approved by the United Stated Food and Drug Administration [1] (**Supplementary Table 2**)
Genes (15): CDH1 CDH2 DSP FN1 FOXC2 ITGB6 MMP2 MMP3 MMP9 OCLN SNAI1 SNAI2 SOX10 TWIST1 VIM

Column: aging-12-103407-s001..docx-0-Mark2016_1
Caption: or current drug inhibitors approved by the United Stated Food and Drug Administration [1] (**Supplementary Table 2**)
Genes (77): ADAM12 ADAMTS12 ADAMTS2 ADGRG1 AEBP1 ANGPTL2 ANTXR1 AP1G1 ATP8B1 AXL BNC2 CALD1 CDH1 CDH2 CDS1 CGN CLDN4 CMTM3 CNOT1 CNRIP1 COL10A1 COL1A1 COL1A2 COL3A1 COL5A1 COL5A2 COL6A1 COL6A2 COL6A3 COL8A1 CTNND1 DACT1 DYNC1LI2 EMP3 ERBB3 ESRP1 ESRP2 F11R FAP FBN1 FN1 FSTL1 GALNT3 GPC6 GRHL2 GYPC HOOK1 HTRA1 INHBA IRF6 ITGA11 LOXL2 LRRC15 MAP7 MARVELD2 MARVELD3 MMP2 MSRB3 MYO5B NAP1L3 NID2 OCLN OLFML2B PCOLCE PDGFRB PMP22 POSTN PRSS8 SPARC SPINT1 SPOCK1 SULF1 SYT11 THBS2 VCAN VIM ZEB2

Column: aging-12-103407-s001..docx-0-Taube2015_1
Caption: or current drug inhibitors approved by the United Stated Food and Drug Administration [1] (**Supplementary Table 2**)
Genes (240): ABCA12 ABLIM1 ALDH1A3 ALOX15B ANK3 ANXA3 ANXA8 ANXA8L1 AP1M2 ARHGAP25 ARHGAP8 ARTN BDKRB2 BGN BIK BIN1 CA2 CA9 CAMK2B CCDC92 CCN2 CCND2 CDC50B CDH1 CDH11 CDH2 CDH3 CDKN2C CDS1 CELSR2 CHN1 CKMT1A CKMT1B CLDN1 COL17A1 COL1A2 COL3A1 COL5A2 COPZ2 CORO1A CREB3L1 CST6 CTSV CXADR CYBRD1 CYP27B1 CYP4F11 DCN DDR2 DLC1 DNAJB4 DPT DSC2 DSG3 DST E2F5 ECM1 ELMO3 ENOX1 ENPP2 EPB41L4B EPCAM EPHA1 ERMP1 ESRP1 ESRP2 EXPH5 F11R FADS2 FAM169A FAP FAT2 FBLN1 FBLN5 FBN1 FERMT2 FGFBP1 FGFR2 FGFR3 FILIP1L FST FSTL1 FZD3 GJB3 GLS2 GLYR1 GNAL GREM1 GRHL2 HAS2 HBEGF HOOK1 HS3ST2 IFI30 IGFBP2 IGFBP3 IGFBP4 IL18 IL1B IL1RN IL4R IRF6 IRX4 ITGB4 JAG2 JUP KANK2 KCNK1 KIAA0040 KLK10 KLK5 KLK7 KLK8 KRT14 KRT15 KRT16 KRT17 KRT18 KRT5 KRT6B KRT81 LAD1 LGALS7 LMCD1 LRRC1 LSR LTBP1 LTBP2 MICU1 MLPH MME MMP1 MMP2 MPZL2 MST1R MYL9 MYO1D MYO5C NAIP NDRG1 NEBL NECTIN3 NEFM NID1 NMU NR2F1 NRP1 NUP62CL OCLN OLFML3 P3H2 PCOLCE PDGFC PERP PI3 PLPP3 PLS1 PMP22 POLR3G POSTN PPM1D PRKCH PRR16 PRR5-ARHGAP8 PRRG4 PRRX1 PRSS8 PTGER2 PTPN3 PTX3 RAB25 RGL1 RGS4 RHBDF2 RHOD RLN2 RNF128 ROR1 RPS6KA1 RTEL1 S100A14 S100A7 S100A8 SAA1 SAA2 SCCPDH SEMA5A SEPTIN6 SERPINB1 SERPINB2 SH2D3A SLC2A9 SLC6A8 SLPI SMPDL3B SNCA SNX10 SPINT2 SPOCK1 SPRR1A SPRR1B SRGN ST14 STAC STAP2 STARD13 STC1 SYBU SYK SYNC TAGLN TBX3 TGFB1I1 THBD THY1 TMEM40 TMPRSS11E TMPRSS4 TNFAIP6 TNFRSF6B TNS3 TP63 TPM1 TRAM2 TRIM29 TSHZ1 TSPAN1 TUBA1A UCHL1 UGDH VIM VSNL1 WNT5A WWC1 XDH XYLT1 ZBED2 ZBTB38 ZEB1 ZNF165
